Paper: PMC7376645
Gene lists read by software from the paper's tables and supplementary files (Rummagene). Names were converted to human gene symbols, whatever the organism studied; row order is not kept.

Column: 12199_2020_871_MOESM2_ESM.xlsx-Table_S2-Table_S2_List_of_up_down_regulated_genes_in_HCC_tissues_compared_with_normal_liver_tissues
Caption: For the 9**2**  Additional file 2: Table S2. List of up/down regulated genes in HCC tissues compared with normal liver tissues
Genes (109): ACAN ACKR5 AKR1B15 ANKRD55 B3GNT4 B4GALNT1 BIRC5 BRSK2 BUB1 BUB1B CCL23 CCNB2 CDC20 CDC25C CDC45 CDCA2 CDKN3 CENPA CENPI CENPK CENPM CLSPN CNDP1 COL24A1 COL9A1 COLEC10 CRHBP CSMD2 CTNNA3 DDN DEPDC1 DIAPH3 DLGAP5 DLK2 E2F7 EGFL6 EME1 EPS8L3 ERCC6L EXO1 FANCB FBXO43 GNG4 GPM6A GPR19 GTSE1 HASPIN HJURP HOXD8 HOXD9 HTR1D IGF2BP1 IL33R ISL2 KIF15 KIF18A KIF18B KIF19 KIF20A KIF2C KIF4A LHX4 LY6H MATN3 MCM10 MELK MEP1A MESP2 MMP12 MND1 MYO18B NCAPG NDC80 NEIL3 NEK2 NTF3 NUF2 PBK PDIA2 PIMREG POLQ PPP2R2C PZP RAB3B RAD54L RAET1E RANBP3L RDM1 RSPO3 RTKN2 RUMY4 SGO1 SH2D5 SHOX2 SIX1 SKA3 SLC24A5 SLC7A11 SPC24 SPC25 TPPP2 TRAIP TRIM54 TROAP TTK UBE2C ZIC2 ZIC5 ZNF695
